Paper: PMC12504121
Source: Rummagene, which extracts columns of genes from supplementary tables. Genes are given as human symbols even where the study used another organism, and not in the table's order.

Column: 12015_2025_Article_10959.nxml-Table_1-Gene
Genes (19): BAX, CAT, FIS1, GAPDH, GPX1, GSR, IL4, IL6, MFN1, MFN2, MRPL24, NOS1, PRDX1, PUSL1, RHOT1, SOD1, SOD2, TCEAL1, TFAM
